Paper: PMC4248474
Source: Rummagene, which extracts columns of genes from supplementary tables. Genes are given as human symbols even where the study used another organism, and not in the table's order.

Column: ANS0972-7531-21-138.nxml--Gene_symbol; ANS0972-7531-21-138.nxml--Gene
Caption: and rs3822659; p.Ser735Ala, with higher probabilities of being true positives (MAF>0.01 in HapMap samples) (**Table 2**)  Details for novel nsSNPs in brain-expressed genesCLOCKNPAS2NRG1SLC18A1WWC1
Genes (5): CLOCK NPAS2 NRG1 SLC18A1 WWC1
